Paper: PMC8566487
Source: Rummagene, which extracts columns of genes from supplementary tables. Genes are given as human symbols even where the study used another organism, and not in the table's order.

Column: 41598_2021_Article_99091.nxml--Gene; 41598_2021_99091_MOESM1_ESM.docx-13-Gene; 41598_2021_99091_MOESM1_ESM.docx-19-gene
Caption: that these signals are independent; this independence was confirmed by conditional analysis (Supplementary Table 1**3**)  Genes and variant sets associated with multiple diabetes-related traitsGCKHNF1AGIGYF1PAMTNRC6BPDX1PFASG6PC2
Genes (8): PDX1 G6PC2 TNRC6B PAM GCK HNF1A GIGYF1 PFAS

Column: 41598_2021_99091_MOESM1_ESM.docx-1-gene; 41598_2021_99091_MOESM1_ESM.docx-2-gene; 41598_2021_99091_MOESM1_ESM.docx-5-gene; 41598_2021_99091_MOESM1_ESM.docx-12-gene
Caption: UK Biobank (UKBB) to identify rare variants with a minor allele frequency (MAF) ≤ **1**  Supplementary Information 1
Genes (5): GCK TNRC6B HNF1A GIGYF1 PAM

Column: 41598_2021_99091_MOESM1_ESM.docx-3-gene; 41598_2021_99091_MOESM1_ESM.docx-4-gene
Caption: UK Biobank (UKBB) to identify rare variants with a minor allele frequency (MAF) ≤ **1**  Supplementary Information 1
Genes (29): PLA2G12A TMC8 PFKM TNFRSF13B APOB GIGYF1 APEH HK1 PDX1 TNRC6B BLVRB TFR2 G6PC2 PTPRH PFAS PIEZO1 GCK ANK1 CARHSP1 AMPD3 RHAG PFKL HNF1A AXL PLD1 EPB41 EPB42 LCAT SLC4A1

Column: 41598_2021_99091_MOESM1_ESM.docx-6-South_Asian
Caption: UK Biobank (UKBB) to identify rare variants with a minor allele frequency (MAF) ≤ **1**  Supplementary Information 1
Genes (23): HK1 PFAS PLA2G12A PDX1 PTPRH AXL APEH PIEZO1 BLVRB APOB EPB41 PFKM PFKL G6PC2 EPB42 TFR2 TMC8 ANK1 AMPD3 MYH6 CARHSP1 SLC4A1 PLD1

Column: 41598_2021_99091_MOESM1_ESM.docx-9-Gene
Caption: UK Biobank (UKBB) to identify rare variants with a minor allele frequency (MAF) ≤ **1**  Supplementary Information 1
Genes (31): TMC8 PFKL AXL GIGYF1 PLA2G12A LCAT EPB42 TFR2 APEH PFKM RHAG PIEZO1 ANK1 HK1 CARHSP1 TNFRSF13B BLVRB TNRC6B HNF1A PAM G6PC2 PFAS SLC4A1 AMPD3 EPB41 APOB IRS2 GCK PLD1 PDX1 PTPRH

Column: 41598_2021_99091_MOESM1_ESM.docx-10-gene
Caption: UK Biobank (UKBB) to identify rare variants with a minor allele frequency (MAF) ≤ **1**  Supplementary Information 1
Genes (19): PFKL SLC4A1 PFKM PDX1 ANK1 EPB41 EPB42 APOB TMC8 AMPD3 TNFRSF13B GCK TFR2 LCAT RHAG HNF1A PLD1 HK1 PIEZO1

Column: 41598_2021_99091_MOESM1_ESM.docx-11-gene; 41598_2021_99091_MOESM1_ESM.docx-14-gene; 41598_2021_99091_MOESM1_ESM.docx-17-gene
Caption: UK Biobank (UKBB) to identify rare variants with a minor allele frequency (MAF) ≤ **1**  Supplementary Information 1
Genes (7): G6PC2 TNRC6B GIGYF1 HNF1A PFAS GCK PDX1

Column: 41598_2021_99091_MOESM2_ESM.xlsx-Sheet_1-gene
Caption: p-value threshold adjusted for the number of variant sets and phenotypes tested (p ≤ 7.8**2**)  Supplementary Information 2
Genes (30): G6PC2 LCAT EPB41 GIGYF1 PLA2G12A TNFRSF13B TFR2 PLD1 PTPRH PFAS AMPD3 PFKL TMC8 ANK1 PIEZO1 EPB42 HK1 APOB PDX1 RHAG PAM TNRC6B PFKM AXL CARHSP1 GCK HNF1A SLC4A1 BLVRB APEH
